Paper: PMC9883449
Gene lists read by software from the paper's tables and supplementary files (Rummagene). Names were converted to human gene symbols, whatever the organism studied; row order is not kept.

Column: 41418_2022_1051_MOESM4_ESM.xlsx-Quant-Table_S3_Expression_of_differential_genes_in_hepatocellular_carcinoma_cells_SK-Hep-1R_compared_with_SK-Hep-1
Caption: identified. Among them, 189 mRNAs were upregulated while 66 mRNAs were downregulated (Supplementary Table **S3**)  Supplementary table 3
Genes (225): AARSD1, ADAP2, ADGRE2, ADGRG5, AJAP1, AK4, ALOXE3, AMPD3, ANO4, ARHGAP31, ARHGAP42, ARHGDIB, ARHGEF40, ARNT2, ASB9, B3GALNT1, B3GNT9, BCAT1, BEX2, BICDL1, BLACAT1, BLK, BMP4, BMPER, BOLA2B, BTBD6, C1S, C4BPB, CALB2, CALHM5, CAMK2N2, CAMK4, CBR3, CBS, CBX7, CCL20, CD163L1, CD55, CD74, CDH4, CHRDL1, CHST4, CIITA, CLDN7, CLSTN3, COL11A2, COL12A1, COL4A5, COXFA4L3, CPA4, CSF3, CXCL1, CYBA, CYP27B1, DAB2, DENND2D, DKK1, DLC1, DLG4, DLL4, DMD, DOCK10, DOP1B, DPF1, DPF3, DPYSL3, DRGX, DSE, DSG2, EDARADD, EDN1, ELFN1, ELFN2, ERVMER34-1, ESPNL, EYA4, F11R, FA2H, FAM167A, FGF12, FGF13, FHOD3, FNDC4, FREM2, G0S2, GABBR2, GDNF, GLIS3, GNAI1, GRAMD1B, GSC, GSDMB, HAS3, HAVCR1, HLA-DPA1, HLA-DPB1, HLA-DRA, HMOX1, IFNLR1, IGFN1, IL1A, IL24, IL32, INA, INPP4B, ITGA2, ITGA4, ITPR3, JAG1, KCND3, KCNK5, KIF21B, KIRREL3, KRT19, KRTAP2-2, L3MBTL4, LAMA1, LAMA3, LAMC2, LAMP3, LGALS8, LGALS9C, LGI2, LGR4, LOX, LRATD2, LURAP1L, LZTS1, MAMLD1, MAOA, MAPK13, MCAM, MCTP1, MN1, MPDZ, MYO1D, MYOM3, NCKAP1L, NEO1, NEURL1, NFASC, NLRP3, NNMT, NNT, NPAS2, NPPB, NR2F1, OAS1, OLR1, P2RY1, PCDHGC3, PCK2, PDE5A, PDE6B, PDE9A, PDLIM4, PFKFB2, PFN4, PGAP4, PLA2R1, PLCB1, PLCB2, PLEK2, PLXNC1, POU4F1, PPME1, PRSS12, PTGES, PTPN13, PTPRK, PTPRR, QPCT, QPRT, RAB27B, RAC2, RADX, RASSF3, RHCG, RHOV, RIPK4, RND3, S100A4, SAA1, SAV1, SBK1, SECTM1, SERF1A, SERF1B, SERINC2, SLC16A9, SLC2A3, SLC43A3, SLC6A17, SLC7A2, SLITRK5, SMOX, SMPDL3B, SOCS2, SOX9, SP6, SRPX, SSBP2, STAC, SVEP1, SYBU, TAC3, TADA3, TBC1D30, TFPI2, TGFB2, TINAGL1, TLE6, TMCC3, TMEM156, TMT1B, TNFAIP2, TNFRSF1B, TRIM63, TSPAN18, UGT8, VAMP8, VSTM1, WIPF3, WLS, ZNF703

Column: 41418_2022_1051_MOESM4_ESM.xlsx-Quant-Unnamed_1
Caption: identified. Among them, 189 mRNAs were upregulated while 66 mRNAs were downregulated (Supplementary Table **S3**)  Supplementary table 3
Genes (226): AARSD1, ADAP2, ADGRE2, ADGRG5, AJAP1, AK4, ALOXE3, AMPD3, ANO4, ARHGAP31, ARHGAP42, ARHGDIB, ARHGEF40, ARNT2, ASB9, B3GALNT1, B3GNT9, BCAT1, BEX2, BICDL1, BLACAT1, BLK, BMP4, BMPER, BOLA2B, BTBD6, C1S, C4BPB, CALB2, CALHM5, CAMK2N2, CAMK4, CBR3, CBS, CBX7, CCL20, CD163L1, CD55, CD74, CDH4, CHRDL1, CHST4, CIITA, CLDN7, CLSTN3, COL11A2, COL12A1, COL4A5, COXFA4L3, CPA4, CSF3, CXCL1, CYBA, CYP27B1, DAB2, DENND2D, DKK1, DLC1, DLG4, DLL4, DMD, DOCK10, DOP1B, DPF1, DPF3, DPYSL3, DRGX, DSE, DSG2, EDARADD, EDN1, ELFN1, ELFN2, ERVMER34-1, ESPNL, EYA4, F11R, FA2H, FAM167A, FGF12, FGF13, FHOD3, FNDC4, FREM2, G0S2, GABBR2, GDNF, GLIS3, GNAI1, GRAMD1B, GSC, GSDMB, HAS3, HAVCR1, HLA-DPA1, HLA-DPB1, HLA-DRA, HMOX1, IFNLR1, IGFN1, IL1A, IL24, IL32, INA, INPP4B, ITGA2, ITGA4, ITPR3, JAG1, KCND3, KCNK5, KIF21B, KIRREL3, KRT19, KRTAP2-2, L3MBTL4, LAMA1, LAMA3, LAMC2, LAMP3, LGALS8, LGALS9C, LGI2, LGR4, LOX, LRATD2, LURAP1L, LZTS1, MAMLD1, MAOA, MAPK13, MCAM, MCTP1, MN1, MPDZ, MYO1D, MYOM3, NCKAP1L, NEO1, NEURL1, NFASC, NLRP3, NNMT, NNT, NPAS2, NPIPA9, NPPB, NR2F1, OAS1, OLR1, P2RY1, PCDHGC3, PCK2, PDE5A, PDE6B, PDE9A, PDLIM4, PFKFB2, PFN4, PGAP4, PLA2R1, PLCB1, PLCB2, PLEK2, PLXNC1, POU4F1, PPME1, PRSS12, PTGES, PTPN13, PTPRK, PTPRR, QPCT, QPRT, RAB27B, RAC2, RADX, RASSF3, RHCG, RHOV, RIPK4, RND3, S100A4, SAA1, SAV1, SBK1, SECTM1, SERF1A, SERF1B, SERINC2, SLC16A9, SLC2A3, SLC43A3, SLC6A17, SLC7A2, SLITRK5, SMOX, SMPDL3B, SOCS2, SOX9, SP6, SRPX, SSBP2, STAC, SVEP1, SYBU, TAC3, TADA3, TBC1D30, TFPI2, TGFB2, TINAGL1, TLE6, TMCC3, TMEM156, TMT1B, TNFAIP2, TNFRSF1B, TRIM63, TSPAN18, UGT8, VAMP8, VSTM1, WIPF3, WLS, ZNF703

Column: 41418_2022_1051_MOESM6_ESM.xlsx-table_survival-Table_S5_Differential_genes_regulating_survival_in_hepatocellular_carcinoma
Caption: with the survival genes related to HCC prognosis based on GEPIA database (Supplementary Table **S5**)  Supplementary table 5
Genes (422): ABCC5, ABCF3, ACKR1, ACOT7, ACOT8, ACYP1, ADAM12, ADAMTS5, ADH4, ADISSP, ADRA2B, AGPS, AGTRAP, AHSA1, AMD1, ANAPC1, ANKRD24, ANXA10, AP5Z1, APIP, APLP2, APRT, ARF4, ARHGAP39, ARHGEF39, ARMC10, ARMC7, ATIC, ATP1B3, ATP6V0D2, AUNIP, AURKA, B3GAT3, B4GALT2, B4GALT5, BAMBI, BBS7, BCL10, BIRC5, BRD8, BRD9, BRK1, BTNL9, C8B, CAD, CAPG, CBX1, CBX2, CBX3, CCDC134, CCDC137, CCDC167, CCDC34, CCL14, CCNB1, CCT3, CCT4, CCT7, CD58, CDC20, CDC25C, CDC42EP2, CDC45, CDCA2, CDCA5, CDCA8, CDK1, CDKN2C, CDT1, CEBPZ, CEBPZOS, CELSR3, CENPI, CENPM, CENPQ, CEP55, CES3, CFAP96, CFHR3, CFHR4, CHCHD2, CHEK1, CHMP3, CHORDC1, CIMAP3, CLEC3B, CLIC1, CLTA, CMSS1, CNTN6, COA4, COA8, COMMD3, COPRS, CPS1, CRNKL1, CSTF2, CYB5D2, DDOST, DDX11, DDX56, DENND5A, DHDH, DHX34, DLGAP4, DLGAP5, DNAJB2, DNASE1L3, DTYMK, DUSP12, DYNC1H1, DYNC1LI1, DYNLL1, E2F2, E2F5, E2F8, EHMT2, EIF2B5, EIF2S2, EIF4A3, EIF5B, ELOVL1, ENO1, ENTREP3, ERCC1, ERCC6L, ERGIC3, ERI3, ERP29, ESCO2, ETV5, EWSR1, EXO1, EZH2, FAIM, FAM24B, FAM50A, FANCL, FBXO30, FBXO5, FFAR3, FHL3, FKBP4, FTSJ1, G6PD, GAPDH, GEMIN2, GNAI3, GNG5, GNL2, GP6, GPATCH4, GPSM2, GRIN2D, GTF3C2, GYS2, H2AZ1, HAUS6, HCFC1, HDAC2, HEATR5A, HEXB, HILPDA, HM13, HMGA1, HOXD9, HSF2, IER3, IFT20, ILF2, ILKAP, IMPDH1, INPP5F, ISY1, ITGB1BP1, ITM2A, JPT1, KDELR1, KIF11, KIF2C, KIFC1, KPNA2, KRABD3, KTI12, LARS1, LCAT, LLPH, LMAN2L, LPCAT1, LRRC41, LRRC42, LSM5, LYSET, MAMSTR, MAPKAPK5, MAPT, MARCKSL1, MBOAT7, MCM10, MCM3, MCM7, MCM8, MED10, MED19, MED8, METTL1, METTL18, METTL5, MITD1, MIX23, MKI67, MKLN1, MMD, MMP1, MMP10, MPV17, MRGBP, MRPL11, MRPL35, MRPL36, MRPS15, MRTO4, MSANTD3, MTCH1, MTMR2, MUTYH, MYL6B, MYLK2, MYPOP, N4BP3, NABP2, NAP1L4, NAT9, NCBP2, NCDN, NDC1, NEIL3, NEK2, NEU1, NHERF1, NKX3-2, NME6, NOP58, NUF2, NUP155, NUP205, NUP37, NUP85, OIP5, PAIP1, PARD3, PDSS1, PES1, PET117, PGBD1, PHC2, PIGU, PLOD2, POLD1, POLR2G, POLR2L, POLR3C, POLR3D, PPHLN1, PPIH, PPIL1, PPM1G, PPP1R14B, PPP2R1A, PRAF2, PRC1, PRDX1, PRMT3, PRPF39, PRR13, PRR19, PSMD1, PSMD13, PTDSS2, PTTG1, RAB24, RAB35, RAB42, RAB5IF, RAD54L, RAMP3, RAN, RANBP1, RARS1, RBFA, RBM14, RCL1, RDM1, REXO4, RGS20, RNF145, RNF24, RNF8, RNFT2, RPIA, RPLP2, RPUSD3, RRP12, RRP8, RTL8A, RTN3, SAC3D1, SAMD13, SCML2, SEC14L2, SEC61A1, SEC61G, SF3A3, SF3B4, SFPQ, SGO1, SGO2, SH3GLB1, SHLD1, SKA3, SLC11A1, SLC16A11, SLC16A3, SLC1A5, SLC22A1, SLC29A3, SLC30A6, SLC39A10, SLC41A3, SLC52A2, SLC9D1, SMG5, SMOX, SMS, SNRPA, SNRPB2, SNRPD1, SNRPE, SNX7, SOCS2, SPC25, SPINDOC, SPP1, SRD5A3, SRL, SRSF2, SRSF9, SSR3, ST6GALNAC4, STEAP1B, STK39, SUPT3H, SUPT5H, TAF11, TAF3, TARDBP, TARS1, TBL1XR1, TBX19, TCF21, TEDC2, THAP2, THAP3, TICRR, TIMM23, TM2D1, TMED7-TICAM2, TMEM106C, TMEM115, TMEM147, TMEM14C, TMEM185B, TMEM234, TMEM237, TMEM79, TOMM34, TOP2B, TP53RK, TRIP13, TRPC4AP, TTLL1, TTLL4, TTYH3, TUBA1C, TUBG1, TXNL4A, UBAP2L, UBE2D2, UBE2E1, UBE2S, UBLCP1, UBXN2A, UCK2, UPB1, UPF3B, UQCC3, UQCRH, USP39, VOPP1, VPS26A, VPS37C, VPS45, VPS72, WDHD1, WDR4, WDR77, XCR1, XPO5, XRCC3, YBX1, YIF1B, ZBTB40, ZC2HC1A, ZFPL1, ZNF133, ZNF239, ZNF248, ZNF408, ZNF516, ZNF576, ZNF691, ZNF789
